Source: Rummagene, which extracts columns of genes from supplementary tables. Genes are given as human symbols even where the study used another organism, and not in the table's order.

Genes (9): ACACA ACTB CYP4B1 CYP4F22 CYP4V2 ELOVL6 FASN GAPDH SCD
Column: pone.0277689.s001.xlsx-S1_Table-S1_Table_Primer_sets_for_quantitative_RT-PCR_analysis
Caption: RT Master Mix with gDNA Remover (Toyobo Co., Ltd., Life Science Department, Osaka, Japan). **S1 Table**  Primer sets for quantitative RT-PCR analysis.(XLSX)  Click here for additional data file

Paper: PMC9858064
